Paper: PMC6469246
Gene lists read by software from the paper's tables and supplementary files (Rummagene). Names were converted to human gene symbols, whatever the organism studied; row order is not kept.

Column: ACN3-6-817.nxml--Gene_symbol
Caption: The study included 2**3**  Genes positively correlated with PD MM (upregulated)STK26MGAUBA2PICALMCDK11BUXTS100A6TESGABARAPL2HDAC1CORO1ASLC38A2POLGCNN2EBPGLTPRPS2
Genes (16): DYNC1LI1, RAB27B, SENP6, GP9, KCNJ2, SEMA4D, PF4, PUM2, FFAR2, GNB2, ZNF117, NUP98, HCAR2, HCAR3, IL1B, TCEA1

Column: ACN3-6-817.nxml--Symbol
Caption: The study included 2**3**  Genes positively correlated with PD MM (upregulated)STK26MGAUBA2PICALMCDK11BUXTS100A6TESGABARAPL2HDAC1CORO1ASLC38A2POLGCNN2EBPGLTPRPS2
Genes (17): UBA2, GLTP, S100A6, TES, POLG, CNN2, RPS2, EBP, CORO1A, STK26, CDK11B, SLC38A2, MGA, UXT, HDAC1, PICALM, GABARAPL2
